Paper: PMC2893560
Gene lists read by software from the paper's tables and supplementary files (Rummagene). Names were converted to human gene symbols, whatever the organism studied; row order is not kept.

Column: v1.xml-Table_2-Endeavoura
Genes (8): FGFR3, MAEA, SPON2, MXD4, NSD2, IDUA, FGFRL1, CTBP1

Column: v1.xml-Table_2-TOPPgeneb
Genes (8): FGFR3, TACC3, SPON2, TMEM175, UVSSA, NSD2, FGFRL1, RNF212
